Paper: PMC12408206
Source: Rummagene, which extracts columns of genes from supplementary tables. Genes are given as human symbols even where the study used another organism, and not in the table's order.

Column: bt-33-5-842.nxml-Table_1-Gene
Genes (5): CD44, ALDH1A1, LGR5, PROM1, GAPDH
